Source: Rummagene, which extracts columns of genes from supplementary tables. Genes are given as human symbols even where the study used another organism, and not in the table's order.

Genes (7): CXCL1 CXCL2 CXCL3 CXCL5 GAPDH KITLG VCAM1
Column: srep17569.nxml--Gene_Name
Caption: qPCR Mix (Code No. QPS-201; TOYOBO, Japan). The PCR primers used are shown in **Table 1**  PCR primers used in this studyMAdCAM1ReverseVCAM1CXCL1CXCL2CXCL3CXCL5SCFGAPDH

Paper: PMC4667177
